Paper: PMC11245610
Source: Rummagene, which extracts columns of genes from supplementary tables. Genes are given as human symbols even where the study used another organism, and not in the table's order.

Column: 42003_2024_6040_MOESM4_ESM.xlsx-Sheet1-Unnamed_0; 42003_2024_6040_MOESM4_ESM.xlsx-Sheet1-Unnamed_3
Genes (872): WIF1, GLYCTK, CYP3A5, ACOT4, CHRD, C5, RPS6KA4, IMPA1, NR0B2, MACROD2, RADIL, APOC3, TET2, CREBBP, MAP2K7, PCDHAC2, ABCG8, PLA2G12B, C2, CYP7A1, PLEKHA5, FOXM1, NAT2, MAGEC1, AKT3, PAH, COL16A1, MTOR, NR1H4, F5, FNIP1, ARID2, CYP11B2, NR1I3, CFHR2, MUC1, PTEN, TP73, LGSN, LMO7, COL5A3, BMI1, ZFHX4, USP25, CS, F7, CACNA1H, CDKN2A, FBXL13, HPX, HABP2, AR, KDM1B, CCNE1, APOH, NAGS, TENM2, RIMS1, CPS1, RPL22, GPAM, NFATC4, ORM2, SLC13A5, SERPINF2, MAP2K4, PIGR, ROBO3, CHRNA4, SLC27A2, LAMA3, DCHS1, FAT3, ROR2, SHMT1, INS-IGF2, OXT, TCF7L1, FGB, CSMD2, MCC, AHCTF1, FGFR1, FBN2, LEAP2, PLEKHG1, FOXA2, ABCC6, TACC1, SULT2A1, SIRT6, TPR, JARID2, GLI3, PON3, GPKOW, ASGR1, HAL, ACSM2A, PLCD1, TBL1XR1, ATF7IP, RASA1, FMO5, TSC1, ELF3, ASTN1, SMARCA2, MUL1, THRAP3, PCDH10, EFNA5, CYP4A11, SLC39A14, NR2F1, BRD9, SLC22A23, SMPD1, CTNNA2, MT1M, CPA2, ADRA1A, THRSP, SLC7A2, VPS13A, POLE, SLIT3, PIPOX, MT1G, RPAP1, MSL3, HYOU1, FGFR4, LRP1B, CDKN1B, CAMTA1, NCOA3, NOTCH1, AKAP9, NBEAL2, SERPINA7, FOXA3, RBL1, NFKB2, HPN, TLE4, ITGAD, F11, SLC22A9, FOXK1, PPP2R1B, UGT2B4, ATG5, PPFIA4, SERPINA10, ASAP2, CLEC1B, CYP2B6, PREX2, SLCO1B3, SPTA1, CYP8B1, MTAP, SETDB1, MCM9, ERGIC1, FASN, CPN1, PRKDC, HAS1, EXT2, SEMA6D, REST, TET1, ST6GAL1, PLG, PTPRD, PRKACA, DMD, OTC, GPATCH4, BARD1, THPO, MORC3, ENPP7, TGFBR2, DUS3L, NTRK3, ANK1, GRM8, CYP4F11, CP, FOXA1, SERPINA3, SACS, HSD17B6, SLC27A5, CYP4F3, PPP1R12A, EGFR, NUP205, TNN, IKBKB, SAXO6, SMCHD1, PIK3CA, AMBP, ASXL2, ABCC2, TMEM82, UNC5CL, GATM, KRTAP5-11, PAF1, ARID1A, THBS3, HUWE1, MUC12, SMC6, CYP2C9, IDH1, PKLR, CNPPD1, TSC2, ATP10A, ADH1B, USP34, CYP2D6, USP24, TERT, ANGPT1, COLEC11, ARAP1, SEC14L3, DDR2, UGT2B15, WDFY4, CFHR3, AGT, AFM, CNOT10, FOS, OSGIN1, SETD2, LPA, IGFALS, KIF1B, DSCAM, MBL2, DPYS, TST, NCOA2, LIPC, MARK4, AKAP6, F12, KAT6B, TIMP3, SMARCB1, CNOT1, VEZT, CLDN14, APOA1, MED13L, SBNO1, PTPRT, DYNC2H1, GRB14, CACNA2D4, TTLL2, DECR2, BIRC6, VAV3, MAT1A, FGFR2, CTNND2, ACAN, ERRFI1, COMP, UPB1, ZNF521, ACSM2B, FKBP9, CYP2C19, CSF3R, TAL1, SPHKAP, LGI1, HMGXB3, GBP7, ANK3, MED12, CTNNB1, ADH4, FETUB, KALRN, CLTC, CACNA1F, GDF2, AKR1D1, FAS, RP1L1, GMIP, CLEC4G, EEF1A1, UGT2B10, STARD10, EIF4G2, CYP2A7, FGF3, CDH22, HNRNPA2B1, CECR2, PCSK5, DLC1, KIF21B, DIDO1, APC, DHODH, A1CF, EPPK1, BTBD7, TTPA, ZFHX3, HGFAC, A1BG, SCN5A, SRC, OIT3, GCGR, PAPSS2, C9, HIPK3, TECTB, C8G, PCMTD1, PXDN, NKX2-1, RHBDF1, ACSL1, AZIN1, PIK3R3, ITIH2, DMXL2, EPS15, CAPN12, P4HTM, ANG, PMEPA1, TBX2, PBX1, JAK1, GTF2IRD2B, TFR2, TMEM176B, STK4, ESX1, ECE2, ITCH, BRCA1, UNC5C, NSD1, PTPRB, APOC1, TF, F9, ABCG5, UGT2B11, OR10Z1, BPTF, ECT2, AK2, CDH2, PTPRN2, ITSN2, FGF21, GXYLT1, GPX2, PALB2, DBH, LBP, SMG1, ERBB2, UGT1A1, SEC14L4, ATP10B, RASGRF2, TM6SF2, NSMCE2, GC, PCF11, A2M, ZFPM2, DNAH12, HAO2, EFS, RECQL, PRODH2, ALDH1A2, ANKRD12, MOGAT1, PIK3C2G, ABCC1, MAP1B, ORM1, NNMT, PROC, DENND4A, IGSF10, PTPRQ, KEAP1, HPD, TRIM58, ITIH1, NUP98, SELPLG, SLC5A5, SLTM, OTOP1, CES1, SAA1, TP53, C8B, BBX, NEK4, FMO3, DMRTA1, HSD11B1, XYLB, ITIH3, ALDH8A1, CTH, PBX4, SLC23A1, HSD17B13, GTF3C1, FBXW7, ACIN1, FGL1, LCT, NBEA, FH, C8A, SDK2, SLC38A3, CREB3L3, CD109, PDGFRB, HSD17B2, AFF1, FGFR3, MYC, SPEG, IL6ST, ADCY2, SDS, ASTN2, MUC4, FASTKD2, MRAS, PRDM11, LRG1, SLX4, ASPG, CYP2C8, MAP2, CFH, NUP214, JUN, HPR, ZEB2, GJA1, SGK2, C6, MASP2, BCL2L1, PELP1, HLCS, MTTP, F2, GLDC, TGFB1, LBX2, SLC17A2, APOE, ZNF90, PROX1, JAK3, PAK1, ATM, SARDH, PSIP1, PCK2, FBXO4, TAT, RARG, NF1, PTPN3, PDGFA, PRG4, TTC28, GYS2, SEC16B, PER3, C3, ROBO1, SLC25A15, GATA3, CSMD3, HNF4A, MAP2K3, PZP, GPR158, PIK3C2A, FGF4, COLEC10, TCF7L2, DNAJC22, CYP26A1, ERBB4, MDM2, BRAF, UROC1, COL12A1, HS3ST3B1, POLD3, AKT1, BRPF3, PLCE1, MCM5, APOA4, BAAT, ARG1, LECT2, SLC17A9, AFP, SMARCA4, BSN, CYB5A, WNT5B, SLC22A10, FLT4, WWP1, APOM, RGS7, EPHA2, VPS13B, KNG1, LTN1, CCL16, HCFC1, ASPM, IGSF3, CFHR4, ZNF292, ATF5, CYP2E1, HRG, USP7, NLRP1, MSH2, APCS, COL1A2, ZNF469, COL7A1, TNFSF14, HGF, AKR7L, KMO, TPCN2, MYEOV, MSH3, IGHMBP2, ACOT12, MSH4, NFE2L2, NOTCH2, SRCAP, UNC13A, PCSK6, ASH1L, PCDH7, RTP3, RPTOR, ABCA2, AXIN1, CYP4A22, KDR, WT1, ST14, KRAS, ADAMTS20, CA5A, ITIH4, SAA2, CDKN1A, EPHA4, NFKB1, HMGCS2, FGA, GNAS, CDH5, DNAJC6, BCOR, KAT2A, LAMA2, FAM120C, SERPIND1, CARD11, TMEM176A, TAF4B, NASP, INHBE, MCM6, MTHFS, RET, NCOR2, RDH16, CDH8, WNT10B, CHD5, ZNF415, AGXT, NR1I2, CYP2C18, MUC6, KNTC1, PC, ABCB11, ZNF638, DDX3X, CYP3A4, ABCB4, COL3A1, ANO1, TENM1, ANGPTL3, DICER1, HP, HSF1, LRRIQ1, CDK6, PCLO, PCSK9, IRF2, KDM3B, CYP4F2, ACLY, OGT, KIF26B, RNF43, SLC28A1, KIF2B, C4A, APOB, FBXO31, PIK3R1, ZNRF3, PBRM1, RPLP0, ROS1, KCNH1, HNF1A, TTC36, ESRRG, MIA2, NAV3, FBXO15, THBS2, SLC22A1, TM4SF5, TRPM8, CUL2, PDE4DIP, INHBC, APP, CDK2, COL5A1, UBR3, MEN1, NCOR1, KRTAP5-6, CREB3L4, BHMT2, AGXT2, LYVE1, SERPINA1, JMJD1C, CYP3A43, MYOM2, SLC10A1, DOCK2, PCDHA13, NPC1L1, SMAD4, AOX1, CFHR5, DMXL1, FTCD, CYP3A7, FBN1, ACVR1B, SPP2, CHD7, BHMT, HECTD3, COL11A1, SRPK2, CBS, HDAC2, TTR, GPT, APOA5, IDH2, STEAP3, DAPK1, PCDHA12, ZNF318, TONSL, ARNT, SMC3, MST1, F13B, DPYSL3, WNT3A, PBLD, PML, TMEM51, ASS1, SPTB, MEF2C, VCAN, ADH1A, PNRC2, BCL9, FGF23, APOF, GNA12, HGD, ARHGEF4, ARID3C, SOX9, PMS1, PEG3, RB1, STK11, SLC22A25, F8, SRD5A2, EZH2, PNPLA3, TNFRSF1A, SPOP, KLKB1, AHSG, ODF2, WRAP53, RBP4, CELF1, SLC2A2, PON1, NRAS, ASL, BOD1L1, TNRC6B, MET, XDH, SUPT6H, DNMT3A, WRN, MSH6, AKR1C2, NOTCH4, ALB, SF3B1, DMGDH, CFHR1, CFI, AKR1C4, ADAM33, RPS6KA3, BRD7, EPB41L3, ANPEP, LDB1, TET3, EYS, LZTR1, ATP13A1, ADAMTSL3, FAM20A, ACVR2A, ZNF226, FN1, TMEM170A, SLCO1B1, DDX50, SLC30A10, BLVRA, PCK1, SLIT2, ADH6, GATA6, NDC80, MLXIPL, SLC22A7, ATAD3B, STAC3, KCNA4, BAZ2B, SERPINA11, FSIP2, PTPN11, MAPK4, TMPRSS6, CPB2, GSDMC, CGGBP1, FRS3, ASXL1, RPS6KA6, VCX, SYT1, MAP3K1, CPN2, ALDH4A1, EHHADH, AFG3L2, CD84, SRPK1, STAT3, CRP, BAP1, FCRL1, NCK2, GLYATL1, KLB, BCAR1, PKD1L3, ARID1B, KAT6A, MAST4, AMER2, DSP, KDM6A, ROBO2, SLC16A13, EPHA3, ASGR2, CDKN2B, GCKR, ABCA7, WDTC1, SERPINC1, ACSM5, MLH1, HACE1, C4BPA, UGT1A4, NPBWR1, SLC38A4, CYP2A6, HAAO, AMDHD1, XRCC5, ACMSD, BRCA2, TAF1L, ZIC3, SERPINA6, TRIM56, ALK
